Gene lists read by software from the paper's tables and supplementary files (Rummagene). Names were converted to human gene symbols, whatever the organism studied; row order is not kept.

Genes (442): H4C11 MYOZ3 NOTUM TPST2 FXYD1 RND2 OTX2 KCNK6 SEPTIN4 ETV5 MDM2 FOXA2 GPR37 FAM124A FA2H BBS9 NHLH2 PIEZO2 EVA1A ALPL SLC6A6 GMPR TIMP4 TGFBR3L POU2F2 GNAL TM7SF3 L1TD1 NECAB1 PROCR ATXN7L1 OVOL2 SELENOP ADA2 PSMB8 CARMIL1 MALL KCNMB4 TRIM71 FEZ1 EPS8L1 FAM20A STMN2 LHX1 ETV4 HLA-DQB1 GABRB2 FAM222A AIF1 CLDN6 NOTCH3 ZNF792 DSEL B3GALT1 PABIR3 ST6GALNAC5 NALF1 CLU ABHD12B KRTCAP3 SMIM24 ZNF121 TMC6 NIPA2 PPM1N PPM1J EGLN3 EPHX3 SCGB3A2 TM7SF2 DBNDD1 GSC VAMP1 GPR160 FGF2 ADM QPCT LRIG3 GAD1 CDH2 FGF8 SHC1 GPC4 ATCAY GSTT2B LEFTY1 GDAP1L1 SHISAL2B CHST15 CA11 PLAAT3 SPTSSB DTWD2 SPRY4 CAMKK2 TGFA PPM1H NIPA1 TIGAR PHACTR1 MID1IP1 ACO1 NUDT15 RBP5 F11R HHEX LDB2 CEP15 FDXR GRM4 MAGI2 SOX2 SERPINE2 MDN1 GRHL2 B3GNT7 BMPR1A KDR PLPP2 PRKX IQSEC2 AEN HLA-DRA CLDN7 DMD DKK1 TMEM63A CBR3 CDKN1A ESRP1 DUSP5 PRAC1 FGF19 EVX1 FGF4 AGPAT5 FXYD7 CYSRT1 APOL3 TMEM154 OLFM2 SACK1H SAMD3 CRIPTO GPX3 TACR1 TCN2 C19orf33 GAL3ST4 ART5 KIT SETD4 DMRTA1 POU5F1 DHCR24 FGF17 FAM219A PINK1 FIBCD1 SOCS1 FOXH1 SYNGR2 ZDHHC2 UCP2 PPP1R3B ATP12A RAB17 L1CAM SLC7A11 HAS3 TNFAIP2 CD9 USP44 CRABP1 RIT2 TAFA5 RAB15 LRP10 CRB3 CDC42EP3 CCND1 ACTN3 SYT4 FOXD3 PYCARD ADCY2 FOXB1 NLGN4X H2BC9 FLVCR1 CDA GABRB3 FGFBP3 NEFM RBP7 CST1 KIF1A TCEAL2 PTCHD1 CACHD1 MAN2A1 CLN8 OLFM1 C1GALT1 PTPRZ1 FAM174B DCLK1 GNG4 EPHX1 SEMA6A AFF1 CASP3 VRTN SCT STON2 HOXD1 HAGHL NFE2L3 ANOS1 PCDH10 LSR PIM2 CALCR F3 OPRK1 UPP1 MYCL ENPP1 NPM2 GPR176 VAMP8 PDE9A NMRK2 PYGL PRDM1 SALL3 STEAP3 PLA2G2A ZFR2 NEFL LIN7A NMB EPHA2 EPS8L2 IER3 POU5F1B RASGEF1B HES6 VANGL2 CBR1 RAP2B GGT1 CRIP1 GAP43 PHLDA2 TRIB1 RPRM BEX5 MTCL1 KCNK13 CBLN1 TNNI3 ST6GALNAC2 HS3ST5 KLF7 JAK3 FZD5 KCNQ2 FKBP5 HPN WFDC2 ALDH3A2 SYNGR3 NKX1-2 CLDN10 IFITM1 EPCAM SLFN13 DNMT3B SLIT2 ZMAT3 CHST9 CAPN12 TFPI2 TRDN NPDC1 CST6 SAMD1 CCL2 TTC39B GFOD1 DDB2 SLC39A8 SHFL GRP TMEM125 VASH2 BMP7 USP18 TCERG1L GLS DPPA4 NANOG TTC9 BBC3 LZTS1 RAB25 GDF3 PNP SEZ6L GRID2 EOMES ITGB5 STMN3 ZSCAN10 CRMP1 CYP2S1 SYT14 TMEM74B PDK1 GPRC5B CTSK ENC1 AADAT CHMP4C MIXL1 SOX17 ANKRD6 SEPHS1 ACHE SYNE4 MARCHF2 FGF12 FAM184A CFAP95 KAT7 SH3RF1 CRLF1 ENO2 ERBB3 TUBB2A CCPG1 ENHO PLPP1 APOBEC3D GLDC VAT1L SUSD2 SNCA PRAP1 CDCA7L ANXA2R MAL2 SYT1 NPB ELL2 CLEC2A P3H2 IL17RD SDC1 PMEPA1 SPSB2 PRSS8 SERTAD4 FBXO2 RBPMS2 SLC36A1 CNTNAP2 CALB1 NTS KCNK12 MAP4K1 SSTR2 CYP1B1 PPP1R1A MESP1 PYDC1 ESYT2 MUC3A SALL2 CD200 GALNT17 TFAP2A ZIC2 MARVELD2 SHISA9 ARHGAP40 ICA1 RAB3B MOBP SLC52A3 PCSK9 HRK RENBP GAL AP1M2 PITPNC1 CD1D TBXT KCNS3 CLDN4 WNT3 ASS1 TUNAR RAB26 LYPD1 TFAP2C RRAS RASGRP2 PMAIP1 MEIS3 CLDN11 SP5 SCG3 ALDH1A3 CHST2 COCH NODAL PHLDA3 CER1 FGF13 NATD1 TGFB1 FOSL1 KANK3 POLR3G TPD52 PTCHD4 CDH1 JAKMIP1 RGS16 CA2 GLIPR1L1 ITLN2 CST4 SFRP2 COL13A1 PPP2R2B CDC14B ZSWIM4 HPGD CD48
Column: EMS151900-supplement-Extended_Data_Figure_5_Source_Data.xlsx-HSLC_D5_DEG-Logfold_change_threshold_1_0_1

Genes (480): SOX6 LMTK3 ROBO2 GRIN2A WIPF3 NDFIP1 MS4A8 VTN DIXDC1 CYP2S1 ID1 ASIP EDNRA RPS6KA5 PRICKLE1 KIFAP3 IGFBP2 ZFHX4 CNR1 GADD45B MARCHF3 EPSTI1 CAVIN1 FNDC5 ALX1 CDK20 FCGRT FREM2 HOXC8 CLMP RWDD2A IL11RA ASGR1 LIMA1 LRCH2 DCN MYLIP CD22 DLK1 TYRP1 NFKBIZ CALB2 ANKRD45 GNG11 RELN ADPRM PLPP2 PTN HOXA3 RSPO1 PDZRN4 NFE2L3 KLK6 LUM GCA PITX2 ZFPM2 FOSB STAR POSTN ANXA11 BCAM HOXB7 GUCY1A1 CFI GJA5 HAND2 CCN2 GREM2 CLU CCDC183 IER5L CTTNBP2 NDNF SLC7A7 GGT5 TCEAL7 RBMS3 FAM133A INKA1 BTN2A2 SYDE2 ZNF214 RASL11B SEPTIN6 CD7 CDK11A SULT1C4 MMP16 FBXO25 DLK2 SMOC2 LMOD1 PRR16 MOXD1 NR2F1 C1QTNF4 ACTA2 TRABD2B LY6H PCOLCE SVIL ZNF124 IGFBP3 ERBB4 COL23A1 ARID5B DDIT4 TMEM35A SEMA3A SHISA3 RND1 TSHZ3 GFRA2 TXNIP NSG1 LPAR6 SST FITM1 SERTAD4 GATA5 CLIC3 DSC3 NTF4 CHST9 MGARP SLC7A4 COTL1 FLRT3 CA11 CNN1 EGR2 PCSK1N NAALAD2 RNF207 MYO6 RNF150 IRF2BPL PDE11A ADAMTS1 GABRB2 KCNMA1 SMARCD3 BNC1 STMN3 NANOG SERPINF1 AMHR2 KRABD4 LYPD1 TCEAL1 DUSP15 TAGLN POPDC3 CLMN PIM1 PIGH BST2 LMCD1 PRSS35 PCDH9 TECRL CREB3L1 ANXA8 SYT10 CYP26B1 ANGPT1 HPCAL1 DPP7 CPXM1 GRIA4 CCN1 MMP11 BMP5 TULP1 ACSM3 CPS1 COL11A1 ZNF703 ABCA7 DKK2 SLC1A3 SNCAIP ARHGAP24 FRMD4B FKBP14 BLVRB SULT1A1 IGFBP6 ELF3 STRA6 TBX5 RAB33A PLA2G5 WNT2B FIP1L1 EMP3 BEND5 NTRK2 FILIP1 TMEM125 NEFM NFIB IGFBP5 CREB5 LRRC4C ZFP36 HOXC5 TFPI TPD52L1 ADGRL3 TENT5A NCCRP1 LOXL1 NLRP1 PLLP ID4 HES1 NUAK2 AKR1B15 SCRG1 PRCD MAP1A NPDC1 PLS3 TCF21 IGSF9 ARSI ITPR2 ANK2 TOX3 CEP290 HOOK1 TRAF3IP2 SCG5 GLT8D2 TWIST1 ASB8 SFRP1 ARL4A COL21A1 GSTM3 DDIT3 SLC4A4 CCL2 FAT3 DHRS1 ALDH3A2 SNCG SPRR2F GDF7 ISM1 SMTNL2 TM7SF2 SH3BP5 FGF7 SYTL3 PITX1 SORBS2 CAMK2N1 RIN2 CNTN5 CLMB MAB21L2 TNNT2 FRZB ITGA1 AARD GNB3 RAB38 DNAJC12 NR0B1 TVP23C KCNK6 PROS1 PMEL GCK PLEKHA4 SLC2A12 NR4A1 CCDC91 MOAP1 CCDC80 PLAT DENND1B BNC2 LRFN1 STX18 BCO2 CYP4X1 SVIP ATP1B1 CAB39L TFPI2 SIRT2 STK26 DUSP9 CYP26A1 ARHGAP22 DCX GPR162 SSPN HOXA2 PAPPA ACP3 COL3A1 FKBP7 SFRP5 JUN NAP1L3 CDC42EP5 APLP1 MYL7 PAGE4 ARHGEF3 NMRK2 RERG NEFL MAF SCCPDH RGS13 LRAT CD82 ZNF467 FOS IRF9 ACSF2 HOXB4 PCDH18 CHRM2 KRT7 FILIP1L DUSP1 ENO3 MITF FOXP1 FAH AQP1 SHROOM3 IFIT1 SKAP2 PRKCA RIPOR3 WDR86 TSHZ1 RAMP1 ARHGAP6 CNTNAP3B ZFHX3 DDR2 CRB3 HMGCLL1 SCUBE1 RARB BEND4 CCKBR DECR2 AKAP12 TNNI1 NDRG2 WT1 NPNT GAP43 CAV2 NPPB CCDC73 DYRK4 TBX2 ALX3 PDPN PRPH TM7SF3 VSIR BGN EEPD1 HOXA4 IFI6 EPHB2 NR2F2 LDOC1 PKDCC MAMSTR PHLDB3 ANK3 ARHGDIB ATP10D PDLIM3 RINL ST3GAL5 CRISPLD2 OLFML3 CISH MAGI2 TNS1 LURAP1L TMEM200A KCNJ3 ODC1 MYRF PLAC9 NODAL ADM CD52 HP MSRB3 CD248 ENOX1 SYNGR2 SPTLC3 CPQ TSHZ2 APELA CXCL14 MAPRE3 CACNA1C WNT2 GRK5 CD83 CPNE7 CYTL1 TMEM106C NDN REC8 PTGER4 HSD17B8 NRK TGFB2 PER2 ASXL3 ARHGAP29 DHRS3 PLPP3 PIM2 RGS3 COL1A2 EDN3 LRBA UBE2L6 TSPAN15 PPFIBP2 HOXA1 CIMAP1B GLIPR1L1 NEXN ENO2 ATF3 HOXA5 RGCC LGALS3BP APOA1 RGS5 GPC3 DACH1 NTM ARG2 IGF1 PDGFC ZEB1 EMILIN1 PDZD7 STK33 SFXN3 IKZF4 CAMK1G DBNDD1 PLSCR5 COL22A1 DPEP1 LRRIQ1 TYMP DACT3 LRRN3 DES COL1A1 FBXL2 SPEG HPCAL4 LDAF1 SCUBE3 RAB3A
Column: EMS151900-supplement-Extended_Data_Figure_5_Source_Data.xlsx-HSLC_D7_DEG-Logfold_change_threshold_1_0

Genes (281): OSBPL3 GREB1L GAD1 CBLN1 ECRG4 STEAP1B ABTB2 ADGRL2 COL13A1 PPP1R14C GRAP2 KLHL4 DLC1 ABLIM1 MINAR1 RBM24 MAN1A1 CST2 GLDC NRP2 P3H2 PLP1 ANKS1A PRIMA1 DENND2C BAALC PSTPIP2 SPRY4 COL9A2 SPRY1 BCAR3 KCNA5 MESP2 ZAP70 APLNR LHX1 TRDN FUT8 SPMIP8 PLXND1 CHSY1 KDM7A MAPK4 ALPK3 GPR176 FAM24B POU5F1 CD1D NTN4 MYOCD SPATA13 CNTNAP2 VAMP5 ADRA2C ANGPT2 TNFSF14 GLIPR2 LYPD6 CYP27A1 CHST11 SLC16A2 TMEM185A RIPPLY2 GYPB ANOS1 RIPOR2 OAF HS3ST1 RNF175 SETD7 KCNA1 MCOLN3 PLPPR5 AMOTL1 FAM234B MXRA8 FOXC2 IGFBP7 GPX3 ALDH1A2 CNKSR3 EGFLAM PCDH19 RASGRP3 SHISAL2B JAKMIP1 CLDN11 BMP2 CDC14B ADAMTSL2 KLF1 URB1 PAQR8 NTS LIPG GPAM ADAM12 INPP4A TNFRSF11B DOC2B TNC CUZD1 WNT4 ABHD6 PTH1R APLF TBX6 MT1X TMEM132B HAPLN1 RASL12 ICAM4 SYNE4 CDCA7 DNAH2 HAS2 MIXL1 PLEKHA6 ENC1 AFF3 NPW GYPC PPP1R17 KCNQ5 FREM1 TRIB2 GPSM3 TNFRSF11A SPRED1 NPY ALPK2 SRC GRP CLSTN2 CACHD1 HES7 SALL1 ART5 RAB31 LRRC4 HSD17B1 TMPRSS11E GNG4 ASS1 LGALS12 PREX1 WNT3A TUNAR WWP1 VSTM2L MYL4 FABP7 FBN2 RUBCNL EPAS1 PPM1L NRG2 PKNOX2 GABRP KSR1 RADIL GPRC5B RSPO3 KCP SERPINE2 MRC2 ELN URAD GYPE VENTX DAB1 HRH2 RASL10B ZNF521 LYPD6B FAM89A TRIM8 BACE1 SOCS1 CDX2 DLL1 KCNK17 ZNF813 NRG1 ELMO1 KHDRBS3 LINGO1 FOXC1 WNT5B HTRA1 EFHD2 CDX1 CCBE1 ZNF423 BEST1 BMPER ANKH CGNL1 ACTC1 PLAAT5 DLL3 SLIT2 POMC ANPEP BAG3 KCNJ5 DUSP5 SLC39A8 ROR2 HVCN1 PKIB SMIM24 S1PR3 LHFPL2 CD44 ACSS3 SLC7A2 SALL3 LRRTM1 CTHRC1 USP18 SLCO2A1 ST6GALNAC5 NINL SRGAP2 MFSD2B CDH11 NPY1R TMOD1 ITGA9 HOPX ECE1 LGR4 EPHA4 FGGY WNT5A UNC5C FOXF1 GFPT2 ENPP1 MYO1B SHD MYLK3 CA2 IGSF3 TP53I11 HECW2 CFC1 TMEM74B CCND1 PELI2 MESP1 TNNT1 PCOLCE2 FURIN ST8SIA1 DIO3 LZTS1 HS3ST3B1 PLPP4 PRTG NR1D2 HS3ST3A1 SSTR2 SNX25 LGR5 ISL1 PLSCR2 TRH ZIC3 FOXH1 JCAD TAFA5 LRIG3 DOK6 VRTN SERINC5 ITGA5 CCDC3 KDR SYNGR3
Column: EMS151900-supplement-Extended_Data_Figure_5_Source_Data.xlsx-HSLC_D7_DEG-Logfold_change_threshold_1_0_1

Genes (342): BMP2 DKK1 PRR16 CAMKK2 CLDN11 SPRR2F HS3ST3A1 NPY ITGB5 MAP4K1 GRP RAB33A WT1 COCH ABHD12B ZIC2 CDH2 NFE2L3 PPP2R2B NHLH2 KCNQ5 FILIP1 BBS9 PYCARD TWIST2 CEBPB FAM24B ETV4 CFAP95 ADRA2C MALL PRCD SHISA3 TNNI3 SOX2 CRABP1 DMRTA1 TNNT1 WNT5A GPX3 GDAP1L1 ERBB3 BCL11A GABRB3 DBNDD1 KIF1A PPM1N TMEM125 PITPNC1 VAT1L CCDC3 EFNA5 PLPP4 RAB15 GRM4 IGF1 ACHE FOSL1 TPST2 URAD BMP7 DES ART5 MESP2 NR3C1 HPN DCLK1 POMC STEAP3 PREX1 CER1 VWA1 DCX PMAIP1 ADAMTS18 SEZ6L FGF8 APELA ZIC3 PCDH10 FOXC1 LRRC4C DTWD2 OLFM1 SLC7A7 ALPL CA11 LRRTM1 POU5F1B CREB5 CDH1 FYN ATXN7L1 L1CAM CAMK2N1 CRIPTO USP44 PDK1 SERPINE2 CFC1 GMPR NMU CNTFR CNTNAP2 CDX1 CNKSR3 ANK2 ROR1 PMEPA1 C19orf33 PLAAT3 FAT3 NIPA1 TRIB2 DLL3 NTS KDR OTULINL SP5 GPC4 CTSK GAD1 CST1 FXYD1 PCSK1N IL17RD PPM1J CCDC73 IER3 NCCRP1 CELF2 IFITM1 ETV1 HS3ST3B1 SMOC2 PIM2 USP18 ENHO MESP1 FIBCD1 SFRP1 HTRA1 FGF2 PCDH19 BMPER CYP2S1 TGFB2 CIMAP1B SAMD11 ANOS1 KCNQ2 CRB3 ENO2 PLA2G2A CYP1B1 CD200 IGFBP2 NKX1-2 MN1 CXCL12 GALNT17 PDZRN4 AP1M2 RAB3C FKBP5 CRIP1 CD83 LRAT SOCS1 SYT1 ZSCAN10 GFRA2 EPS8L1 ZNF423 ATOH8 SLCO2A1 HES7 RDH10 EOMES FGF13 CTHRC1 HPGD HPCAL4 ELMO1 NTM NMRK2 TCN2 MAL2 GPR160 CD48 SPRY4 DRAXIN SMIM24 VRTN RASL12 MUC3A STMN3 CHST2 KLF10 BEST1 PLPP2 TUNAR F3 SHISAL2B CRISPLD2 ESRP1 WNT2B GPR176 BBC3 MAF SCT NLGN4X DSEL FAM124A PLAAT5 LY6H C1GALT1 PPP1R3B ELL2 AARD SYNE4 TMEM132B DDIT4 UNC5C CRMP1 NODAL CHMP4C RXRG NANOG ENPP1 TSPAN15 POU5F1 OLFM2 JAG1 AK4 SYNGR3 OTX2 TTC39B L1TD1 FGF4 GSC SALL1 APLP1 H4C11 ZNF467 CDA FGF17 LRIG3 GRIA4 CD1D PHACTR1 GPRC5B DLK1 CLDN7 PHLDA2 MARCHF3 MYOF ADCY2 LDB2 HLA-DQB1 SCGB3A2 LHX1 ENC1 CBLN1 HOXC5 TBXT SYNDIG1 CRIP2 LYPD1 WNT3 TBX6 CHST11 SFRP5 SNAI1 CYTL1 PDLIM3 CD9 DUSP5 DPP7 CDKN1A MIXL1 ACSS3 BEND4 P3H2 NPDC1 GNG11 EPHX3 SHISA2 TUBB2A DPEP1 MTCL1 CXCL14 IGFBP5 ROR2 RSPO1 APLNR GAL SFRP2 EPHA4 CDCA7L LZTS1 NFIB GNG4 SEMA6A FBXO2 COL9A2 HVCN1 ARHGAP22 NAP1L3 QPCT ATP12A EVX1 FGF12 DIPK2A GYPB VASH2 EPS8L2 ETV5 SLC39A8 KCNK12 CALB1 GSTT2B FAM174B ITGB8 DUSP10 VCAN ASS1 JAKMIP1 CHRM2 GLIPR1L1 TRDN B3GNT7 CYGB ECRG4 CACHD1 PTGER4 CA8 CA2 ARHGEF3 FGFBP3 LGALS12 SLC27A3
Column: EMS151900-supplement-Extended_Data_Figure_5_Source_Data.xlsx-HSLC_D9_DEG-Logfold_change_threshold_1_0

Genes (163): TGM2 IFIT1 SLC39A2 KIFAP3 KCNMA1 TAGLN CALB2 FOSL2 IGFBP6 ANGPT2 ANXA3 TEK DYNC1I1 MAPRE3 DUSP6 NR4A1 FREM2 PAMR1 KYNU NAALAD2 PTGIS TGFBR3 CCN1 HOXC8 SLC30A3 RGS13 AKR1B15 ELF3 PAGE4 LAMA1 PPP1R3C DLK2 PRSS23 TEAD1 PRRX1 RGS5 ZNF214 SBSPON CTSV PRICKLE1 COLGALT2 RGN HOOK1 VSIR PLSCR5 WDR86 JDP2 ATP10D ANGPT1 NPPB NID2 DUSP9 MS4A8 UBA7 SLC1A3 CMTM8 CAB39L CD82 RND1 NUAK2 ADGRL3 RBM20 HAPLN3 ENO3 LRCH2 TFPI EPHB2 ANGPTL2 ST3GAL5 GRK5 SOD3 GDF7 NPY1R FAM43A NRK NR0B1 ADTRP CYB5D1 ADAMTS12 CYP26A1 GNG2 COL6A3 ARL4C DNAH2 CPS1 DEPP1 ALX3 ANXA8 EDN3 WFIKKN1 BNC2 PAPPA RAB38 GUCY1A1 SMOC1 PPFIBP2 GPR155 C6orf141 STX18 BCO2 IRX3 ZNF831 LRP1B PER2 HOXB1 CPA1 SH3RF2 AFAP1L2 WNT2 DAB2 CLCN5 EEPD1 ZNF703 ANKRD1 STAR CLMN ARSI ARHGDIB ACTA2 KRT7 TMT1A HOXA1 ACP3 LRFN5 PTPRD LUM SVEP1 SOX6 IRF1 RELN LRRC32 RIPOR3 SAXO6 TCF21 TNNC1 TVP23C LRP2 SYDE2 INMT MSRB3 DHRS3 CDKN2B EDNRB COL22A1 PDE11A ANXA1 RERG CCNO VEGFA TYRP1 ODAM HAPLN1 RFX6 SPON1 PKP2 CTSZ CAP2 PMP22 EPB41L5 SORL1 MYL7 FZD4 FLT1
Column: EMS151900-supplement-Extended_Data_Figure_5_Source_Data.xlsx-HSLC_D9_DEG-Logfold_change_threshold_1_0_1

Genes (542): ART5 APOC1 FREM1 TMEM250 TXNDC16 DIO3 SCG3 RAB3B ACTC1 SAMD1 CD9 PMAIP1 CFAP95 TTC9 USP18 MYCL FGF19 C1GALT1 ARHGAP11A KCNMB4 VAMP8 FOXM1 CHST11 SSH1 CTSK SKA1 MAL2 MT-ND6 SPON1 FAM184A SOX2 CRABP1 HOPX TNC CTSV TMEM125 TPD52 RAP2B WNT3 PRSS12 ISL1 TAFA5 RPRM FGF12 POU5F1B RENBP FXYD5 ICA1 PITPNA TBX6 APCDD1 SALL4 BCAR3 WFDC2 TGFBR3L MAPKAPK2 LRIG3 MUC3A GALNT17 PIM2 STOM PCDH10 KANK1 CCND1 CLDN7 RUBCNL PYCARD SH3RF1 TRIP10 PLAAT3 POU5F1 HRH2 MYBL2 PLPP2 FGFBP3 PPP2R2B AEN CRIPTO ATXN7L1 GMPR AIF1L HS3ST3A1 ETV5 PYDC1 SPRY4 ST6GALNAC5 LGALS12 SLFN13 FLT1 NHLH2 NFE2L3 CLEC2A CAMKK2 ENHO PHLDA2 CRIP1 ESRP1 HTRA1 HECW2 EVX1 DAB1 RRM2 BBS9 CMTM8 H2BC9 LGR5 RRAS TP53I11 ZSCAN10 GDAP1L1 LRP1B CYP2S1 FABP7 PPP1R1A DTWD2 NMRK2 ALPL KANK3 ITGB5 EPCAM SSTR2 SLIT2 ITGA5 ERBB3 SPATA13 ZDHHC2 ANOS1 ACSS3 UST UQCC5 CDCA7 OVOL2 RASGEF1B GNPNAT1 ENC1 VAT1L GFPT2 TIMP4 SACK1H PLXND1 IFITM1 CISD3 FAM234B KCNJ5 CA2 RAB25 URAD GPC4 NODAL ELN CLDN6 PPP1R17 SETD7 FRAS1 EPHX3 CBLN1 APLNR DUSP5 IMPA2 MAN2A1 CTHRC1 SP6 AGPAT5 COCH SALL1 SOX17 TNNT1 ICAM3 APLF QPCT PCED1B PTPN13 NTAN1 PLAAT5 TMC6 L1CAM DYNC1I1 BAALC CHST9 BEX5 POLR3G KCNK12 TFAP2A VAMP5 GPR37 INPP4A PRAP1 TMOD1 MIXL1 TMEM63A RAB17 ABTB2 SLC6A8 ETV4 ANGPT2 CDX1 KDM7A NPB NRP2 NPY1R GRK3 IER3 C12orf75 SERPINE2 UCP2 ESYT2 GRP TRDN MTCL1 USP44 GLDC GAD1 ANKRD6 HAPLN1 PRDM1 GLIPR2 UPF1 CST4 LIPG PLEKHA6 CCBE1 CBR1 COL9A2 ZIC3 STIM1 JCAD HSD17B1 PREX1 OTX2 EOMES TRIM71 SMIM24 TMEM74B ELMO1 ST8SIA1 PYGL NIBAN2 ORAI1 SHISAL2B DPPA4 CHST2 SLC7A2 FGF2 AFAP1L2 SYNE4 SALL3 PLPP4 DCLK1 SEMA6A UBE2S DBNDD1 KRTCAP3 FASN HPN OLFM1 FAM24B FLOT2 CDKN1A MESP2 NALF1 NANOG SLC6A6 SC5D CST1 GPR160 GSTT2B KIT PLSCR5 LIN28A APOL3 RASL10B MYOZ3 ABLIM1 POMC ABHD6 MAP4K1 DSEL LRRTM1 LZTS1 FEZ1 EXTL3 F11R CBR3 ADAM12 SPMIP8 GYPB PSTPIP2 MFHAS1 MID1IP1 ANKS1A PMEPA1 PNP ZMYND19 CLDN11 KDR EPAS1 CPD URB1 GLS ADA2 GNG4 GREB1L FAM219A TSLP FXYD1 FOXF1 CHMP4C ECE1 CDX2 GABRB2 GABRB3 STEAP1B NRG2 TNFRSF11B PCSK9 GFOD1 BBC3 GSC FOXC1 HS3ST5 RGS16 PAQR8 ADGRL2 TNNI3 BMP2 NKX1-2 FURIN TNFAIP2 FGF8 SCGB3A2 CDH1 PRAG1 HAS3 ATP12A PSMB8 PIEZO2 HPGD PPM1N PPM1H BMPER RASGRP3 FAM20A RAB15 SLCO2A1 PCOLCE2 CEMIP2 LYPD6B TNIK MARVELD2 MESP1 FGF4 FUT8 RASL12 CHST15 PCDH19 FZD5 FDXR SYNGR3 ZFR2 C19orf33 KCNQ5 GRID2 MYLK3 GRAP2 ZIC2 GNAL CER1 LGR4 SLC16A2 TMEM54 UPP1 SMCO4 MFSD2B LIN7A HLA-DRA KLHL4 LYPD1 ELL2 PELI2 AFF1 ZSWIM4 ENPP1 ITGA9 DNMT3B ZNF217 SP5 CCNE1 SLC7A8 CALB1 SLC39A8 GJA1 ALDH1A3 FAM174B SEZ6L ASS1 ADCY2 CFC1 CNTNAP2 PPM1J ABHD12B SFRP2 TUNAR FIBCD1 TCN2 FAM89A NR6A1 ANPEP LIN28B PPP1R14C GPX3 NTS DHCR24 LYPD6 HLA-DQB1 CACHD1 CDC14B KIFC3 TFAP2C NETO2 CLDN10 FOXH1 DENND2C HHEX STEAP3 LRRC4 GPRC5B TGFB1 PRAC1 ECRG4 IL17RD KLF1 ADRA2C CD44 SRC HAGHL ODAM DMRTA1 LHFPL2 AP1M2 YBX3 PRSS23 HES7 UBASH3B NIPA1 TPST2 MT1X B3GALT1 MGAT5 DLL1 RIPPLY2 TNFSF14 CDA DNAH2 PHACTR1 MALL PTCHD1 DLL3 PTPRZ1 TMEM132B WNT5B CRLF1 CD1D LRRC2 WNT5A GAL PITPNC1 KIF1A NECTIN1 ALPK3 LHX1 MCOLN3 CECR2 KCP RAB31 SELENOP JAKMIP1 ZNF850 RIPOR2 RAB26 SLC36A1 SH3BP4 TTC39B GPR176 CYP1B1 CYB5D1 VANGL2 VRTN B3GNT7 APOBEC3G FGF17 SLC16A1 EPHA2 SRGAP2 CDH2 EPS8L2 ALPK2 TIGAR KHDRBS3 CDC6 COL13A1 GRM4 FBN2 STON2 SEMA5A FOSL1 KIF26A ICAM4 CRB3 HES6 SORL1 STARD10 GDF3 FBXO2 KIAA1671 SCT KCNK17 S1PR3 IQSEC2 CD48 PLP1 P3H2 SPRY1 PRTG HLA-B SNX25 KSR1 FAM43A SOCS1 KYNU L1TD1 HS3ST1 ROR2 TBXT TRIB2 SHD GLIPR1L1 LGALS1 CDC42EP3 EPHA4 DLC1 SERINC5 IGSF3
Column: EMS151900-supplement-Extended_Data_Figure_5_Source_Data.xlsx-HSLC_D13_DEG-Logfold_change_threshold_1_0

Genes (449): TRAF3IP2 PLAT CPXM1 TSHZ1 TMEM200A RAB33A PDCD4 CNTN5 GJA5 IKZF4 EFNB2 AARD DCX F10 ZFHX3 PUS10 FAM133A PCDHB2 ID4 PLA2G2C FNDC5 NPR3 LYRM9 SMOC2 ACOT2 BTN2A2 MN1 CCDC80 ZBED3 ELMOD1 EMILIN1 FRMD4B GPC1 CAMK1G ABCA7 FAH ADAMTS8 LRFN1 CTTNBP2 ATOH8 ALX1 NTRK2 HOXB5 SLIT3 JUN PLS3 FGB CLIC3 GPR162 SCUBE3 HEY1 ZNF703 HPCAL4 RAC2 CA8 DPP7 WNT2 PLK2 NSG1 LDOC1 CLMP STK26 TSPYL5 HOXB4 PDZD7 ZNF420 BGN ZEB1 PROS1 OXSM COL1A1 ARRDC3 TSHZ3 SST CSDC2 COL3A1 AMHR2 IGFBP2 PIGH RNF207 HOXC6 PCSK1N KCNJ3 RAB3C CA7 PDE11A NCALD SPTLC3 SCG5 LSAMP RBMS3 MSRB3 SCD5 ZFHX4 SYNDIG1 MYRF SPEG MAPK8IP2 LRAT MARCHF3 NFIA COL23A1 GCA SCRG1 SLC7A4 BEND5 GSTM3 NDFIP1 FHL1 NLRP1 BEND4 SORBS2 MITF CYTL1 C1S USP13 CCDC73 IL11RA ODC1 MPPED2 DPEP1 VSIR GRIN2A DSC3 SEPTIN6 RERG ANKRD37 CYP26B1 KRT222 MYLIP HOXA2 ENOX1 CREB3L1 PDLIM3 PLEKHA4 RSPO1 CFI SSPN LRRIQ1 WT1 GPR171 ACSF2 HES4 ASIP CCN1 S1PR1 EDN3 IRF9 FAT3 SPRR2F ARHGAP42 SFRP1 FKBP14 BCL11A SULT1A1 FOXP1 RHOBTB1 SHROOM3 ST6GALNAC3 KCNIP4 TNNI1 ACSM3 ANK2 NAP1L3 ARHGAP22 HAND2 NDNF PDGFC MAMSTR GNB3 KCTD12 OPN3 DDIT4 CD7 ZNF503 BNC1 ISM1 PRSS35 INKA1 MAPRE3 CD248 MOAP1 CNR1 SEMA3A SCUBE1 SNCAIP ABO BDNF GTF2IRD2 ROBO2 CDK15 PRKCA LURAP1L TNNT2 GATA5 ZSCAN26 CIMAP1B MEX3B SLC24A3 CPNE7 PTN NDRG2 RBM22 MEF2C FLRT3 GDF7 TYROBP EPSTI1 PTGER4 ITGA8 MASP1 FBXO25 TGFB2 TXNIP ASGR1 UPK3B TMEM119 SFRP5 LRRC17 ING4 TULP1 TBX2 PITX1 SLC7A7 TOX3 WIPF3 MYOF COL11A1 HOXC5 LMO3 PTPRH POPDC3 LRRC4C ARID5B CRISPLD2 FKBP7 NR2F1 DCN NDN CACNA1C LOXL1 LPAR4 TENM2 MAF CCN2 DNAJC12 ZNF124 NTM CD22 NFKBIZ CAMK2N1 SERPINF1 TWIST1 RHOU CAPN6 ATXN1 ADAMTS1 GLT8D2 IER5L PCDH9 ERRFI1 DLK1 BMP5 LMCD1 HOXA5 FILIP1L ATF3 GPC3 MOXD1 BCO2 DES ZNF467 KREMEN2 ZNF385D HP EGR2 REC8 ARHGAP20 CD83 VCAM1 RIN2 CDC42EP5 ZFPM2 IGSF9 ITPR2 TRPS1 DUSP9 RARB DACT3 EGFR SH3BP5 SLC4A4 BDKRB2 DYRK4 ANK3 PDPN HCN4 ARHGEF3 LGALS3BP ARHGAP24 PCOLCE BDKRB1 FITM1 GFRA2 SNCG GNG11 TBX5 EDNRA SYTL3 ARHGAP6 SMARCD3 TCEAL1 TPD52L1 RAMP2 HOXA4 RNF150 MATN2 DUSP15 LRRN3 DKK2 HGF GREM2 FRZB IFI6 GGT5 TNS1 NR2F2 MGARP TSHZ2 ADAMTS18 FOS RPS6KA5 BORCS7 TRABD2B IFIT1 FBXO32 DKKL1 C1QTNF4 SMAD9 ADAMTS9 PRPH PLA2G5 RGCC NPNT RAB3IL1 BCAM FLRT2 SLN PFKFB4 ITGB8 CXCL12 AQP1 HMGCLL1 RAMP1 TMEM35A CYGB ROR1 NR3C1 FBXL2 NFIB SLC2A12 CRYL1 MAP1A SLC16A9 HOXB7 CXCL14 SMARCA2 SHISA3 EGR1 CRTAC1 C20orf96 CREB5 PRCD DACH1 CCDC178 APELA PCDHGB6 SOX9 BNC2 CNTNAP3B WNT2B FOSB AMOT TMEM47 RXRG SMTNL2 CISH COL21A1 MAGEH1 TMEM200B TCEAL7 ALX3 POSTN DUSP1 VTN CCDC183 SIRT2 LMOD1 SLC16A3 ARL4A TECRL PDZRN4 TYMP RSPO4 GCK IGFBP5 NTF4 ERBB4 NCCRP1 MAB21L2 APOA1 SYT10 FREM2 LY6H DDR2 COL1A2 CDKN1C HOXA3 SFXN3 FGF7 TCEAL5 GABRG3 CNN1 PITX2 MMP11 TSPAN15 TMEM178A SOX6 TENT5A RNF43 MAP3K1 ASXL3 CHRM2 IGFBP3 KRABD4 IGF1 DENND1B GRIA4 STRA6 RASD1 FILIP1 PID1 CDK20 PGM5 PRR16 APLP1 KLK6 PLPP3 EFNB1
Column: EMS151900-supplement-Extended_Data_Figure_5_Source_Data.xlsx-HSLC_D13_DEG-Logfold_change_threshold_1_0_1

Genes (1111): ARL4A LMCD1 PDGFRB GPER1 F2R RAB29 ACTC1 DACH1 NHLRC3 MEF2C HYI CCDC102B TRPV2 SPHK1 DEPP1 GRK5 FNIP2 ACTA1 PEAK1 TM4SF1 PLVAP LXN CD44 CSRP1 EMX1 GNG11 CTSZ ARSG SLCO1A2 PLEKHA6 HEYL NPY NRP1 GREM1 CD2 CEACAM21 NAT14 SFXN3 RFTN1 KCNH2 ACE AGFG2 BTN2A2 SPIN4 CHST7 SH2D3C LCP2 CSRNP3 TMEM44 HPGD VASH1 S100A3 RASL10A MYO7A PHF19 EFNB3 NOVA2 ADGRF5 RTL8B PDE6G GLRX MEIS2 TSHZ2 LIMCH1 VSIR TRABD2A ITLN2 COL1A1 DOCK9 TOR4A PFKP COL6A3 MYZAP CELF2 RASA4 ANKRD13D PRRX1 GPR83 PLA2G2C SPACDR CYB5D1 CDK18 ACADS ARID5B ABI3 PARP14 CCR10 SLC39A4 HOXB1 CRYL1 CD82 CREB3L2 RENBP INPP5D EFNB2 FAM171A2 MS4A4A PLK2 CLN3 ICA1 GJA4 MLLT3 PTGES PTPN6 IGFBP5 HELZ2 FRMD8 TACC1 NRG2 IRAG1 ISG20 S100A6 COL2A1 MAML2 CD300LG SH2D2A USHBP1 SLC16A11 RGL1 TRH MMRN2 ELN IGFBP3 SLC25A45 HES4 HOXB9 MXRA8 WWTR1 GKAP1 STC1 HAPLN1 SARDH ZNF703 AIF1 PLAC9 LRRTM4 TIMP1 NNMT SLC19A3 HOXB2 EXD3 NUDT19 ULK4 TTN ZEB1 PCDH12 ADCYAP1 COL5A2 ARHGEF25 NOS3 SKAP1 CA3 PARD6A NDNF SPACA9 NUDT8 EMCN TMEM63A ALPK3 TMEM91 TSPAN10 PTPRB MRAP2 FAM110D GIMAP8 INKA1 CPED1 DDIT4 AFAP1L2 RIPOR2 RRAS RGS3 LRFN5 RASL10B FURIN TCEAL5 TGFB1I1 TRDN ISL1 BMP4 PKN1 ITGA8 MAPRE3 HOXA3 LINGO1 CA8 CAV1 CDH5 HSD11B1L ZNF853 ASGR1 LYL1 STXBP6 FAM162B CEP126 FN1 SLC43A2 PROCR FGF8 ZBTB16 MUC12 KIAA1217 ITPR1 LRRC8C RILPL1 PALLD ARSD LIX1 NOTCH4 CCM2L NBEAL2 LRATD2 IL32 WNT2B OLFML3 HSPB8 PKIA FYN CDKL1 PPP1R9B TNFAIP3 PECAM1 TGM2 ABHD14B RGS5 MYL7 ACBD4 ADAM15 HHEX ICAM2 FAM78A TMEM169 FAT4 ITGA3 MGST2 LTBR SLC18A1 AXL PIR F2RL2 PIEZO1 LRRC32 SPP1 ISLR ZFYVE1 LYPD6B SHTN1 TCN2 RSPO4 SPSB4 LEPR DES DOK4 HOXB3 PRX LPL MT1H GPR162 NYNRIN C1QTNF4 PMP22 SOX5 ENO3 NR2F2 DISC1 IRF2BP2 HID1 LYSMD2 SIGIRR CHRNE SHE FBXO4 MBD2 ELF1 SKAP2 DOK6 RNPEPL1 PTH2 AFP FMNL3 EVL TSC22D3 PPM1F S100A16 RGS4 BICD1 IFI35 EMILIN1 ITM2A A1BG EMP3 SARM1 TAGLN2 MADCAM1 NFKB1 SOST CFAP144 CDC42EP5 BCAT2 GIMAP4 DNAH2 APOLD1 ANTXR2 STAR SRARP DOCK6 PDE10A GCNT2 KIF26B DHX38 ETS1 BAZ2B CACNB3 STAT5A TSPAN15 GNA14 SETBP1 CTSK TMEM121 PLCB2 CASP10 CCDC3 MCUB SOX18 CEMIP2 SLC9A9 BTK SNPH MRI1 FZD10 SOX17 AMHR2 PLIN5 MAP4K2 CTHRC1 HOXB5 PRR5 RAMP1 CIMAP1B HLA-E ACTG2 TSPO PLIN2 ADAMTS6 ETV2 MPP1 FAXDC2 VAMP5 IGFBP6 CD79B GPRC5C GABRP TTC3 NOD1 FMOD NEIL1 WNT11 FLI1 RESF1 TGFBR3 FAM229A ENG GRIK5 CD109 TGFBR2 COLEC12 BFSP1 IFI16 ZNF831 ISG15 VEGFB ZNF503 TNFSF12 TMEM35A HEY1 GSN SAMSN1 PPP1R14A MT1G HMCN1 AHNAK EPHX4 TMEM74B CASTOR1 SESN3 SH3TC1 ISM1 A2M SYT17 CKLF ARRDC3 THEM6 UNC5C RHOJ AK1 NAALADL1 ALPK2 LY6G5C EXOC3L2 GPX7 METRNL MMP23B MAPK13 CNRIP1 COL4A6 COMMD3 ENTPD1 ITGB2 CAVIN2 SPR CAST GBGT1 ATP8A1 WNT5B VPS37D HOXB4 SEMA3G CHRM3 MAPK10 SLC27A1 SMTN TECPR1 PRRT2 KAZALD1 C1orf115 WSCD1 DENND4C ZNF521 CORO7 SCARF1 EXOC3L1 GDPD5 CDH13 HSF2BP MGAT4B CCDC92 KCNJ2 DOK1 SSPN MAP2K6 PYROXD2 IRAK1 RAC2 CD40 RAMP2 CFC1 DIAPH2 ORAI3 KLHL4 FNDC10 RHOBTB1 IKZF1 EDIL3 SNCG THRA BIN1 SH3BP5 TLX1 ACVRL1 TRIM38 PPP2R5B MEIS1 BST2 ELK3 ZNF792 ARHGAP18 ACSM3 THBD CPNE8 TSHZ1 HHAT S1PR1 BNC2 RASSF2 ARHGAP22 GSDMD PXK TCIM TNFSF10 SLC45A4 JAM3 CHI3L1 BMPER TMEM204 FOXP1 FCN3 SPOCK2 ACRBP WDR86 DIO2 CACNA1A DYRK4 STAB1 TRIM8 UBALD2 SP140L HMOX1 TNS2 IQGAP2 DNAJC15 ADGRA2 NRG3 SMTNL2 CCDC80 ANKRD1 PARVB FHOD1 ADGRL4 ICAM1 LST1 PEAR1 RHOG HS1BP3 SPINK5 RINL GMPR CST3 PPM1M MAP3K12 FAM184A BTBD6 GPC3 PRICKLE1 PPP1R16B LYST KANK3 GREB1L MFNG RCSD1 DBP NPPA SHROOM4 TMC7 BEND7 TMOD2 ESAM SULT1A1 SCN9A PRND CMBL ARHGDIB MPPED2 DPP7 DYNLT5 SPRY1 TMEM158 DHRS3 JCAD HYAL1 PIK3C2B LAPTM5 PRTG VGF SGSM2 SORBS2 TCIRG1 LRRC27 APOA1 HSD17B14 SPOCK3 TAL1 HACD4 NRIP1 PDZD2 ECE1 CARD10 IL6ST TNFRSF10C ANXA1 CYP27A1 DENND3 PAQR7 NID1 COL4A2 CTTNBP2 FRMD4B ATP8B4 GBP4 TIE1 HACD1 RASGRP3 RAPGEF4 HS3ST3A1 IGF2 COX7A1 MTSS1 RHOH FAM228B REG1A LSM11 LUM SLC2A4RG VWF LOXL1 MYL11 DOCK11 AMER3 PRRX2 PCSK5 ASXL3 CCBE1 SOX3 MBNL1 BCL6B PPP1R3D TRIM47 FOXL2 SCG5 LHFPL2 SAMD14 ZFHX3 PHLDA3 PRR29 MARCHF9 SAMD3 TRIM25 TGFBI NRROS SCML1 FILIP1 THSD1 ADGRE5 DRAM1 TRADD HOXA5 MAF CCKBR FERMT3 NEFH AP1B1 TXNRD2 EDNRB TNNC1 ENDOD1 HOXB6 SPNS2 HOXB8 CLDN11 CNTNAP2 TXNIP PTPN7 CLDN5 GIPC3 EDN3 TBX1 AMOT GPR137B ARHGAP29 TSPAN7 DAB2 ZNRF1 MECOM CALCRL COL3A1 SBSPON IRAK4 COL1A2 HNMT ZDBF2 RHOU IGFBP7 EDN1 TM4SF18 BIK WNT6 FAM20A SH2B3 TMEM100 VAX1 CRIM1 THSD7A TMCC3 S100A4 PLAGL1 SPAAR AMPD2 TNFRSF1B CRYAB MYL4 PRRT1 HOMER3 NRGN ATP2B4 CERS1 ZFPM1 NDRG1 PSTPIP2 SLC35G2 TNFRSF19 APOL2 APBA2 ADGRG3 RIN2 EMP2 AMER2 FUT1 CPQ XKR4 NTM CGNL1 LPAR6 ATG4A ZSCAN30 GASK1B DNASE1L3 SHANK3 OSBPL5 ANGPTL4 P2RY1 PRDM6 HAND2 SIPA1 CDH6 ZNF765 PALM KDR ITGA10 MT1E PRDM1 OPHN1 CAVIN3 ABLIM1 BCHE SNCAIP AGER GPR4 DLK1 MAPK11 ITGA9 DTX4 GLIPR1 LTBP1 TTYH1 KLF1 NEXN SOX7 CD99L2 AFAP1L1 BTG2 C20orf204 ARAP3 TCF15 ZNF573 KIF26A PTPRM HOXA1 ECM1 CPM MVB12A MYCT1 EPAS1 PDE4B TSPAN11 MAB21L2 CD74 KDM6B PCED1B TBXA2R PODXL GMFG DIPK2B KCNE3 CTDSPL ZBED3 KIF13B ARHGEF15 KLHL3 JAG2 CA4 PRSS23 CDK6 LAYN AKT3 LGALS8 RUNX1 TMEM37 CAVIN1 TTC28 PWWP2B C2CD2 IL27RA NEK3 MROH6 ZNF467 FES ARHGAP27 SLC7A7 RAPGEF5 PLEKHB1 TMEM255B EEPD1 CAMK1 EHBP1L1 FHIT MAPK12 ARHGAP9 APELA CLDN4 SRPX SDSL DYNC1I1 DLX5 RNF157 TNFRSF25 RPRM FEV CFLAR ARMCX1 PLLP SH3BP2 ARL6IP5 ASIC1 PSD CRELD1 B3GALT6 NID2 CLEC14A HLX HOXA2 PREX2 HSPG2 DGKH NFKB2 NPDC1 ZEB2 RIN1 MMP28 ZDHHC21 RGS20 GRAMD2B SIRT2 GARIN5A ZPLD1 SLC49A3 FMNL1 PARVA FXYD5 GIMAP6 NINJ2 FOXC2 ICAM4 DLL4 PTPRN2 PLCB1 MLKL HCLS1 SIGLEC15 RNASE1 GUCY1A1 NRP2 TMT1A MRC1 SERPINB1 EPOR H1-5 SLC29A1 BGN CCDC88B SCN3B LRRC4B ADCY6 C16orf86 CDX2 CD34 TCEAL7 MBNL2 WFIKKN1 KCNA5 ASB9 EFEMP2 TFEB CD93 ERG ARRDC2 PARD3B MGMT HAPLN3 ROPN1L STMN2 LHFPL6 PEX6 RASGRP2 STING1 IER5L CD47 ZAP70 CREB3L1 LGI1 NR4A1 TCF21 RASIP1 MAOA PUS10 DACT3 TMEM185A SEPTIN3 CROT LMF1 TFPI CALB2 INPP1 CR1L C1orf21 TLR4 NHERF2 C15orf61 GRAP2 BAALC CYRIA DIPK1B PTP4A3 PLPPR5 FAR2 CFAP92 ZNF813 C1orf54 ALDH1A2 PCDH18 ARHGAP28 NOSTRIN KLF3 GPSM3 CFP RGS14 ERVH48-1 ADGRG6 MRGPRF FAM241A SCN1B GRAP CDX1 ANGPT2 PDGFB GRIN2D TESC COL4A1 STARD8 SHD PTPRE MCHR1 GJA5 PDE6B CCNY DYSF SELENBP1 MAPK3 RAB3IL1 TCEA3 SERPINE1 ZCCHC24 IL11RA MXRA7 NPPB CLEC1A FOXF2 RARB ADAM12 SMPX IL17RC TNFRSF10D TSPAN18 HTRA1 MANSC1 NAGA PITX1 MMP16 FGF11 EMID1 ARL4C SHC2 PLXND1 HLA-DPA1 ANO8 RNF213 PLPP3 MINDY1 HSBP1L1 TMBIM1 GNG2 STAT6 NPR1 ITPKB PAX2 MAP2K5 SYNPO PCDH17 TAMALIN UNC5B CASZ1 FGD5 EOLA1 RNF208 ALX1 ACTN2 CXCL14 CEBPD ME3 CITED1 TWIST1 PRMT2IP TEK GIMAP1 KLF4 TNNI1 KCNK17 BEND5 CAMK2N1 FLT4 CPA1 RILP MOXD1 CLIP3 SLC7A2 SMTNL1 BCORL1 ELF4 CPXM1 PDLIM1 RUNX1T1 PLAAT1 PXDC1 CD248 TRPC4 GATA2 NOX4 SPINK4 LRRC69 SATB2 PDGFD NRN1 C1QTNF6 EFNA1 CD81 TMC8 SNRK PKDCC SERPINB6 PCDH9 ITPRIPL2 KIFAP3 TNC CAV2 STK10 PABPC4L HOPX XPNPEP1 HSPA12B TMEM65 CREG2 SULT1C4 PROX1 FOSL2 HAND1 SLC40A1 FZD6 SOX6 OAF DUSP15 HOXD1 COL11A1 CMTM5 HOXA7 RFTN2 PURG BMP5 CUL9 CNTNAP3B IL1R1 AKAP19 MAP3K6 DNAAF4 PRKCH LMO2 ZNF524 TDRD10 RAB3D CD68 IGLON5 NAALAD2 LFNG CD52 FXYD6 ACTA2 CRB2 SFRP1 PDE2A AKR1C3 SDCBP2 PLEKHG1 HOXB7 EHD2 SGIP1 FAM124B NRARP ETV6 CPNE2 SULT1A2 MYO6 ZNF385C FLT1 NMI SYNE1 ZNF883 URAD TMEM88 ADCY4 C11orf96 LRMDA CCRL2 KLHDC8B KLF2
Column: EMS151900-supplement-Extended_Data_Figure_5_Source_Data.xlsx-ELC_D2_5_DEG-Logfold_change_threshold_1_0

Genes (199): COCH L1TD1 CHGA NPTX2 SFRP2 NODAL SLCO2A1 SNX25 SPTSSB CRYBB1 GPC4 SP8 PRAC1 POU5F1B MYC ZDHHC22 HAS3 EPHB3 MMP17 NGFR H4C11 CDCA7L EFEMP1 GSC MFAP4 DKK4 CER1 GABRB2 DKK1 TFAP2A CDC50B KCNK12 PRIMA1 KCNS3 IER3 CHMP4C RUMY3 H4C8 SH2D3A CDH1 ETV4 CYP26A1 DDR1 CCNE2 C13orf42 NTN1 SPMIP5 EVX1 TGFA FAM24B RAB11FIP4 PCSK1 DHRS2 KCTD2 TMEFF2 MCC SIX3 EPHA1 LRRC4C CAMKK2 IFITM1 FIBCD1 EPHX3 RAB3B ATP12A H2BC21 BCOR B3GNT7 SGCG DAB1 PPP1R14C MESP1 HPN TTC39B DLX2 ERBB3 SHISA2 CHST8 H2AC6 SPMIP8 PLXNA2 ESPN OXER1 RGS16 GLIPR1L1 LZTS1 BEND4 OTX2 SMIM24 FGF17 ZIC2 H2BC11 SPRY4 ACSS3 GATM NIPA1 ETV1 DOK5 TBX6 RGL3 SOCS1 CALB1 SCG3 RAB25 CRIPTO FOS OVOL2 PMAIP1 TBXT GRM2 CD48 ENC1 DSEL ECEL1 EOMES LYPD1 NEFM DCLK1 PLSCR2 ROR2 NUDCD1 ZIC5 IRF2BPL CDH23 CD1D MYCL GATA6 HLA-DQB1 ST6GAL2 TFRC SEZ6L PPP1R17 FKBP5 SCNN1A F3 ENTPD2 MIXL1 BICDL2 OSGIN2 H2AC11 PLEKHH2 SSTR2 GRM4 FADS6 KDF1 CACNA1G NTN4 MAP7 KLF5 CRB3 DNAH11 PHOSPHO1 GNAZ PHACTR1 SHISAL2B CNKSR3 NPAS1 KATNAL2 SMOC2 MUC3A ZSCAN10 ANG IL17RD DLL1 LAD1 CADM2 NGF EFNA5 GSTT2B LHX1 RSPO3 ZRANB3 NCAN LTA4H KIFC2 UTF1 ZDHHC23 ZIC3 GRHL2 SHFL EGR1 MESP2 STIL MAP4K1 RCAN2 SERTAD4 MAL2 NKX1-2 AP1M2 SAMD11 JAKMIP1 GLB1L2 TPD52 SP5 GPRIN3 ESRP1 RFPL2 GRP PIM2
Column: EMS151900-supplement-Extended_Data_Figure_5_Source_Data.xlsx-ELC_D2_5_DEG-Logfold_change_threshold_1_0_1

Genes (270): TGFA HBP1 POU5F1B CCM2L SHANK3 ACRBP CYP26A1 MAP4K1 OTX2 ENG SFRP2 ICAM2 AFAP1L1 TXNIP TBXT SPOCK2 PRAC1 GSC TIE1 NUDCD1 MMRN2 EPAS1 MCC PPP1R14C HID1 BGN SHE KAT7 MAP7 ZSWIM4 MAFB ESPN PLVAP FAM241A TMEFF2 MYORG KIZ ARHGEF15 FOXO1 CAMKK2 KLHL24 LTA4H GRP LPL ERG DHRS2 CRIPTO DYRK1B GAS1 TEK S1PR1 ZNF467 CDH5 RAB25 YPEL1 MTSS1 MESP2 NRARP BCL6B GMFG PDCD4 RFPL2 CFP MAL2 FIBCD1 GJA4 HLA-E AKAP19 ZDHHC22 CLEC14A TGM2 RASL10A CNKSR3 VAX1 C1orf115 RNASE1 JAKMIP1 FAM78A MFNG NUDT7 EPHB3 PHACTR1 FAM124B MYZAP RHOJ CADM2 ACSS3 TAMALIN MYO7A CDCA7L TMEM255B ABCA1 GRM2 NFIB EOMES SAMD11 ADCY4 TIPE1 LAPTM5 SATB1 F2RL2 LRP11 HAS3 FCGRT SOX18 THSD1 EVX1 ERBB3 ETS1 DYSF FCN3 IFI16 ZIC5 ZNF277 KLF2 SP8 MYCT1 GIMAP1 MMP17 COL3A1 TMEM204 C1QTNF6 CD40 ADGRL4 GABRB2 SH2D3C S100A16 MIDEAS RPS6KA5 SH2D3A HOOK2 SEMA3G CDA MIXL1 TCIM PINK1 PCDH12 ESRP1 SCG3 CLEC1A CHMP4C SLC18A1 F11R TM4SF18 PLEKHG1 AP1M2 LYRM9 NOSTRIN H2AC6 IRF2BPL A2M LRRC4C GASK1B HHEX ROBO1 NOTCH4 ATP12A DOCK6 SELENOP TNFRSF1B FAM24B NIPA1 TESC FOXC1 SPACDR CLDN7 GPRIN3 LYL1 NCAN CALCRL UTF1 B3GNT7 DLL1 TNFSF10 DKK4 PPP1R17 FGF17 PDGFB CRYBB1 MAST4 HPN TTC39B MS4A4A CD93 CALB1 RCAN2 EMID1 ANG PECAM1 USHBP1 ITPKB LYPD6B NOA1 DLL4 DOK5 NTN1 ACVRL1 ESAM ECEL1 SPTSSB LZTS1 NOVA2 CDH1 GIMAP4 CD48 WSCD1 SHISA2 SMIM24 ZIC2 CD300LG GRM4 FBXL20 DIPK2B NMRK1 BST2 GPR160 PROCR SNX25 KDF1 ZFPM1 CD34 SCARF1 LPAR6 MTURN PLEKHH2 CNRIP1 LUM NODAL MARCHF2 NGFR DLX2 EGR1 MECOM PRKCH EMCN CER1 GRHL2 FLI1 CALCOCO1 KANK3 HEY1 ITGA10 L1TD1 ANXA2R TSPAN15 BCAR3 EPHA1 SCG5 IL17RD KATNAL2 IFITM1 RGS16 MARCHF3 GATM SCN9A PMEL STAT5A ADAM15 SOX17 TMEM65 TLE5 EFEMP1 NTN4 ICA1 NPDC1 NHERF2 PMEPA1 MEF2C ITLN2 RPS6KA2
Column: EMS151900-supplement-Extended_Data_Figure_5_Source_Data.xlsx-ELC_D3_5_DEG-Logfold_change_threshold_1_0

Paper: PMC7617064 (part 3 of 20)
